Source: Rummagene, which extracts columns of genes from supplementary tables. Genes are given as human symbols even where the study used another organism, and not in the table's order.

Genes (41): ANK2, ANXA10, ATP10B, ATP11A, AVL9, BMPER, CCN4, CDC42, CTNNA3, DNAJC17, ECE1, ELMO1, EP300, GGCT, GRIA1, GRID2, IL36B, KIR3DL3, LAMB3, LOC728392, LYPLA2, NCR3LG1, OR56B1, PAX6, PCDHGB7, PDHA2, PDLIM5, PRDM11, ROBO1, SH3RF2, SMPDL3B, SYNE1, SYTL1, THEMIS2, THOC5, TIMD4, UNC5C, WNT4, WWC1, ZNF510, ZNF804B
Column: 12881_2019_752_MOESM4_ESM.xlsx-Sheet1-Unnamed_9
Caption: significant HLOD scores were observed for variants at chromosome 1p36.12 (max two-point LOD = **4**)  Table S4. Annotation of Suggestive and Significantly Linked Variants Sorted by Chromosome and then by HLOD - Two Point Linkage Results. A list of all variants that were either significantly or suggestively linked, along with annotations provided by annovar. (XLSX 43 kb)

Paper: PMC6357511
